Paper: PMC7246568
Source: Rummagene, which extracts columns of genes from supplementary tables. Genes are given as human symbols even where the study used another organism, and not in the table's order.

Column: ijms-21-03287-s001.docx-0-Gene
Caption: Click here for additional data file
Genes (7): CDKN1A, MIF, RPL19, PDGFA, TF, IL6, PDGFB
